Paper: PMC6021418
Gene lists read by software from the paper's tables and supplementary files (Rummagene). Names were converted to human gene symbols, whatever the organism studied; row order is not kept.

Column: 41467_2018_4880_MOESM6_ESM.xlsx-MTOR-Unnamed_2
Caption: Supplementary Data 4
Genes (7): PRKCE, TSC2, PTEN, TP53, GSK3A, PRKCZ, MTOR
